Paper: PMC12669189
Source: Rummagene, which extracts columns of genes from supplementary tables. Genes are given as human symbols even where the study used another organism, and not in the table's order.

Column: fpsyg-16-1636480.nxml-Table_4-Unnamed_0; fpsyg-16-1636480.nxml-Table_5-Unnamed_0
Genes (6): SAT1, PER1, POMT1, STS, ERMAP, MBNL1

Column: fpsyg-16-1636480.nxml-Table_7-Relationship
Genes (6): PER1, POMT1, ERMAP, STS, ST6GALNAC4, MBNL1
